Source: Rummagene, which extracts columns of genes from supplementary tables. Genes are given as human symbols even where the study used another organism, and not in the table's order.

Genes (15): CCR10, CCR6, CD14, CD19, CD34, CD69, CLEC4C, IL3RA, IL7R, KIT, KLRB1, KLRC1, NCAM1, PTGDR2, PTPRC
Column: ppat.1012390.s009.pdf-0-Marker

Genes (10): CD14, CD19, CD34, CLEC4C, IL3RA, IL7R, KIT, KLRB1, KLRD1, PTGDR2
Column: ppat.1012390.s010.pdf-0-Unnamed_1

Genes (9): CCL20, CCL27, CCL28, IL10, IL13, IL15, IL18, IL6, TSLP
Column: ppat.1012390.s013.xlsx-figure_2a-TNF-α

Paper: PMC11293681
